Source: Rummagene, which extracts columns of genes from supplementary tables. Genes are given as human symbols even where the study used another organism, and not in the table's order.

Genes (12): AFP ALB ASGR1 CD68 CXCR4 CYP3A4 FOXA2 GAPDH SOX2 SOX9 SULT2A1 UGT1A1
Column: NIHPP2024.03.11.584478V1-supplement-1.pdf-0-Genes

Paper: PMC10979895
